Paper: PMC11039639
Gene lists read by software from the paper's tables and supplementary files (Rummagene). Names were converted to human gene symbols, whatever the organism studied; row order is not kept.

Column: 41386_2024_1805_MOESM2_ESM.xlsx-Supplementary_Table_4-Transcription_factor
Genes (18): ATF1 ATF7 BACH2 BATF3 ELF1 ELF4 ERF ETV1 ETV4 NFYB PKNOX1 RFX2 RFX4 RUNX2 STAT1 TGIF1 ZBTB14 ZBTB7C
